Paper: PMC13657809
Gene lists read by software from the paper's tables and supplementary files (Rummagene). Names were converted to human gene symbols, whatever the organism studied; row order is not kept.

Column: tcr-15-9-683-supplementary.pdf-0-Gene
Genes (9): BUB1, CAMK2B, CHEK1, DAPK1, HASPIN, PLK4, RPS6KA5, SPEG, ULK4

Column: tcr-15-9-683-supplementary.pdf-1-FJX1
Genes (5): BMX, EPHA6, MAP2K6, NPR1, NTRK2

Column: tcr-15-9-683-supplementary.pdf-3-id; tcr-15-9-683-supplementary.pdf-6-DAPK1; tcr-15-9-683-supplementary.pdf-13-BMX
Genes (9): BMX, CAMK2B, DAPK1, EPHA6, FJX1, MAP2K6, NTRK2, PLK4, ULK4

Column: tcr-15-9-683-supplementary.pdf-5-DAPK1; tcr-15-9-683-supplementary.pdf-11-ULK4
Genes (7): BMX, CAMK2B, DAPK1, EPHA6, FJX1, NTRK2, PLK4

Column: tcr-15-9-683-supplementary.pdf-7-FJX1
Genes (6): BMX, CAMK2B, DAPK1, EPHA6, FJX1, MAP2K6

Column: tcr-15-9-683-supplementary.pdf-8-PLK4
Genes (6): BMX, CAMK2B, DAPK1, EPHA6, FJX1, NTRK2

Column: tcr-15-9-683-supplementary.pdf-9-BMX
Genes (6): DAPK1, EPHA6, FJX1, MAP2K6, NTRK2, PLK4

Column: tcr-15-9-683-supplementary.pdf-10-DAPK1
Genes (7): BMX, DAPK1, FJX1, MAP2K6, NTRK2, PLK4, ULK4

Column: tcr-15-9-683-supplementary.pdf-12-NTRK2; tcr-15-9-683-supplementary.pdf-14-DAPK1
Genes (8): BMX, CAMK2B, DAPK1, FJX1, MAP2K6, NTRK2, PLK4, ULK4

Column: tcr-15-9-683-supplementary.pdf-15-DAPK1
Genes (7): BMX, CAMK2B, DAPK1, EPHA6, FJX1, MAP2K6, NTRK2

Column: tcr-15-9-683-supplementary.pdf-16-FJX1
Genes (6): BMX, DAPK1, EPHA6, FJX1, MAP2K6, PLK4

Column: tcr-15-9-683-supplementary.pdf-17-FJX1
Genes (7): BMX, CAMK2B, DAPK1, EPHA6, MAP2K6, NTRK2, PLK4

Column: tcr-15-9-683-supplementary.pdf-18-CAMK2B
Genes (7): BMX, CAMK2B, DAPK1, EPHA6, FJX1, MAP2K6, PLK4

Column: tcr-15-9-683-supplementary.pdf-19-DAPK1
Genes (6): BMX, DAPK1, EPHA6, NTRK2, PLK4, ULK4

Column: tcr-15-9-683-supplementary.pdf-21-Gene_name
Genes (6): BMX, CAMK2B, DAPK1, EPHA6, MAP2K6, NTRK2
